Gene lists read by software from the paper's tables and supplementary files (Rummagene). Names were converted to human gene symbols, whatever the organism studied; row order is not kept.

Genes (18): FTO, ADIPOQ, TCF7L2, ADRB2, UCP2, ADRB3, AGT, PLIN1, GNB3, IL6R, UCP3, GHSR, LPIN2, UCP1, ENPP1, PCSK1, IGF2BP2, PPARA
Column: 1471-2105-16-S1-S5-S1.xlsx-TableS2-Table_S2
Caption: General Hospital Taipei,Taiwan. The criteria for recruitment has been described in Wu et al. [**1**]  Additional file 1TableS 1-S2: Demographic and clinical characteristics of the participants. This file can be viewed with: Microsoft Excel Viewer Table S1. Demographic and clinical characteristics of the participants. Table S2. Genotype distributions of the significant candidate genes in T2D patients with and without diabetic nephropathy  Click here for file

Genes (7): FTO, ADIPOQ, UCP2, HSD11B1, IGF2BP2, PCSK1, ENPP1
Column: 1471-2105-16-S1-S5.pdf-4-Feature; 1471-2105-16-S1-S5.pdf-5-Feature

Genes (17): ENPP1, IGF2BP2, LPIN2, UCP1, PCSK1, PPARA, PLIN1, FTO, IL6R, UCP2, UCP3, GNB3, ADRB3, TCF7L2, AGT, ADIPOQ, ADRB2
Column: 1471-2105-16-S1-S5-S3.xlsx-TableS13-S16-Table_S13_Performance_of_individual_genetic_features_for_diabetic_nephropathy_classification_via_decision_tree; 1471-2105-16-S1-S5-S3.xlsx-TableS17-S18-Unnamed_1
Caption: features performed poorly, with accuracy, specificity, and sensitivity measures ranging from 48% to 57%, **3**  Additional file 3Table S13-S22: Performance of individual and selected genetic features for diabetic nephropathy classification This file can be viewed with: Microsoft Excel Viewer Table S13. Performance of individual genetic features for diabetic nephropathy classification via decision tree. Table S14. Performance of individual genetic features for diabetic nephropathy classification via random forest. Table S15. Performance of individual genetic features for diabetic nephropathy classification via SVM. Table S16. Performance of individual genetic features for diabetic nephropathy classification via Naïve Bayes. Table S17 Ranking of the 20 genetic features based on their information gain scores. Table S18. Ranking of the 20 genetic features based on their F-scores. Table S19. Performance of using variable numbers of genetic features to predict diabetic nephropathy via decision tree. Table S20. Performance of using variable numbers of genetic features to predict diabetic nephropathy among type 2 diabetics via random forest. Table S21. Performance of using variable numbers of genetic features to predict diabetic nephropathy via SVM. Table S22. Performance of using variable numbers of genetic features to predict diabetic nephropathy via Naive Bayes  Click here for file

Genes (20): PPARA, GPT, IL6R, UCP3, ADIPOQ, TCF7L2, ADRB3, PCSK1, UCP1, LPIN2, FTO, IGF2BP2, ENPP1, UCP2, GNB3, ADRB2, PLIN1, HSD11B1, AGT, GOT1
Column: 1471-2105-16-S1-S5-S4.xlsx-TableS23-S24-Unnamed_1
Caption: features were selected based on their corresponding information gain and F-scores (Table S23 and S2**4**)  Additional file 4Table S23-S28: Performance of utilizing clincal and genetic features for diabetic nephropathy classification. This file can be viewed with: Microsoft Excel Viewer Table S23. Ranking of all clinical and genetic features based on their information gain scores. Table S24. Ranking of all clinical and genetic features based on their F-scores Table S25. Performance of using variable numbers of genetic and clinical features to predict diabetic nephropathy via decision tree. Table S26. Performance of using genetic and clinical features to predict diabetic nephropathy via random forest. Table S27. Performance of using genetic and clinical features to predict diabetic nephropathy via SVM. Table S28. Performance of using genetic and clinical features to predict diabetic nephropathy via Naive Bayes  Click here for file

Paper: PMC4331704
